Paper: PMC8776790
Gene lists read by software from the paper's tables and supplementary files (Rummagene). Names were converted to human gene symbols, whatever the organism studied; row order is not kept.

Column: 41467_2021_27893_MOESM4_ESM.xlsx-combined_protein-Unnamed_5; 41467_2021_27893_MOESM6_ESM.xlsx-Suppl_Data_1-Unnamed_5
Caption: contribution of plasma EVs to neutralization functions, we isolated EVs from seronegative control and COVID-**1**  Supplementary Data 1
Genes (1193): A1BG, A2M, ABCC4, ABHD16A, ABI1, ACADM, ACADVL, ACBD3, ACE2, ACLY, ACO2, ACTB, ACTBL2, ACTC1, ACTG1, ACTN1, ACTN4, ACTR1A, ACTR2, ACTR3, ADAM10, ADCY6, ADH1B, ADH4, ADISSP, AFM, AGT, AHCY, AHSG, AIFM1, AIMP1, AK2, AK3, AKR1B1, AKR1B15, ALB, ALDH18A1, ALDH3A1, ALDOA, ALDOC, ALOX12, ALYREF, AMBP, AMPD2, ANG, ANGPTL6, ANO6, ANXA2, ANXA5, AP1B1, AP1G1, AP1M1, AP1S1, AP2A1, AP2B1, AP3D1, AP3S1, APCS, APMAP, APOA1, APOA2, APOA4, APOA5, APOB, APOC1, APOC2, APOC3, APOC4, APOD, APOE, APOF, APOH, APOL1, APOM, APP, APPL2, AQR, ARAP1, ARCN1, ARF3, ARF4, ARFIP1, ARG1, ARHGAP10, ARHGAP18, ARHGAP45, ARHGAP6, ARHGDIA, ARHGDIB, ARHGEF12, ARHGEF2, ARL6IP5, ARL8A, ARMCX3, ARPC2, ARPC4, ARRB1, ASAH1, ASAP1, ASAP2, ASPH, ASPN, ASPRV1, ATG7, ATL1, ATP1A1, ATP1B3, ATP2A2, ATP2A3, ATP5F1A, ATP5F1B, ATP5F1D, ATP5IF1, ATP5MC1, ATP5ME, ATP5MF, ATP5MG, ATP5MJ, ATP5MK, ATP5PB, ATP5PD, ATP5PF, ATP5PO, ATP6AP1, ATP6V1A, ATP6V1B2, ATP6V1E1, AZGP1, AZU1, B2M, BANF1, BCAP31, BCLAF1, BIN2, BLMH, BPI, BPIFB1, BSG, BTF3, BTK, C1QA, C1QB, C1QBP, C1QC, C1QTNF3, C1R, C1S, C1orf198, C2, C2CD2L, C3, C4A, C4B, C4BPA, C4BPB, C5, C6, C7, C8A, C8B, C9, CA2, CAD, CALD1, CALM1, CALML5, CALR, CALU, CAMK1, CAMP, CANX, CAP1, CAPG, CAPN1, CAPNS1, CAPRIN1, CAPZA1, CAPZA2, CAPZB, CARHSP1, CASP14, CASS4, CAT, CAVIN2, CCL5, CCS, CCT2, CCT3, CCT4, CCT5, CCT6A, CCT7, CCT8, CD14, CD226, CD36, CD47, CD5L, CD63, CD84, CD9, CDC42, CDH1, CDH2, CDS2, CDSN, CEACAM8, CERS2, CETP, CFB, CFH, CFHR1, CFI, CFL1, CHCHD3, CHMP6, CHP1, CIRBP, CKAP5, CKB, CLC, CLDN5, CLEC3B, CLIC1, CLINT1, CLIP2, CLSTN1, CLSTN3, CLTA, CLTC, CLU, CMTM5, CMTM6, CNN2, CNP, CNPY2, CNST, COLEC10, COLEC11, COPB1, COPB2, COPE, CORO1A, CORO1C, COX4I1, COX5A, COX5B, COX7A2, COX7B2, COX7C, CP, CPA4, CPB2, CPOX, CPT1A, CRKL, CRP, CS, CSK, CSN1S1, CSNK2A1, CSRP1, CST6, CSTA, CSTF2, CTSA, CTSB, CTSD, CTSG, CTTN, CXCL12, CYB5B, CYB5R1, CYB5R3, CYBB, CYCS, CYFIP1, CYFIP2, DAD1, DAG1, DAP, DBN1, DBNL, DCD, DCTN1, DCTN2, DDHD1, DDOST, DDX21, DDX39A, DDX3X, DDX5, DECR1, DENR, DGKG, DHRS7, DHRS7B, DHRSX, DHX9, DIAPH1, DLD, DLST, DMD, DMKN, DMTN, DNAJA1, DNAJA2, DNAJB11, DNAJB2, DNAJB6, DNAJC19, DNAJC3, DNM1L, DNM2, DOK1, DOK2, DPYSL2, DSC1, DSC3, DSG1, DSP, DSTN, DUSP3, DYNC1H1, DYNC1I2, DYNLL1, ECE1, ECH1, ECM1, EEF1A1, EEF1B2, EEF1D, EEF1E1, EEF1G, EEF2, EGFR, EHD1, EHD3, EIF2S3, EIF3J, EIF3L, EIF3M, EIF4A1, EIF4B, EIF4E, EIF5A, ELAVL1, EMD, EMILIN1, ENDOD1, ENO1, ENO2, ENO3, ENPP4, EPDR1, EPPK1, EPS15, EPS15L1, EPX, ERH, ERP29, ERP44, ESAM, ESYT1, ESYT2, ETFA, ETFB, F11, F11R, F12, F13A1, F13B, F2, F5, F8, F9, FABP5, FAH, FAU, FBLN1, FCGR2B, FCN2, FCN3, FERMT3, FETUB, FGA, FGB, FGG, FGL1, FGR, FH, FHOD1, FIS1, FKBP4, FLG, FLG2, FLII, FLNA, FLNC, FLOT1, FLOT2, FN1, FUBP1, FUS, FYB1, G3BP1, G6PD, GANAB, GAPDH, GAPDHS, GARS1, GC, GCA, GCLM, GCSH, GDI2, GET3, GGCT, GGH, GIT1, GK, GLRX, GLUD1, GMFG, GMPR, GNA13, GNAI2, GNAQ, GNB1, GNG5, GOLGA1, GOLGA2, GOLIM4, GOT1, GOT2, GP1BA, GP1BB, GP5, GP9, GPD2, GPI, GPLD1, GPR108, GPX1, GPX3, GPX4, GRIPAP1, GSDMA, GSN, GSR, GSTK1, GSTO1, GSTP1, GTPBP2, GYG1, H1-4, H1-5, H2AC20, H2AC4, H2AZ1, H2BC11, H2BC12, H3-3A, H3-7, H3C1, H3C15, H4C1, HABP2, HACD3, HADH, HADHA, HADHB, HAL, HBA1, HBB, HBD, HCLS1, HDGF, HGFAC, HIC2, HINT1, HINT2, HK1, HLA-A, HLA-B, HLA-C, HLA-E, HMGB1, HMGB2, HNRNPA0, HNRNPA1, HNRNPA1L2, HNRNPA2B1, HNRNPA3, HNRNPAB, HNRNPC, HNRNPD, HNRNPF, HNRNPH1, HNRNPH3, HNRNPK, HNRNPL, HNRNPM, HNRNPU, HP, HPCAL1, HPN, HPR, HPRT1, HPSE, HPX, HRG, HRNR, HSD17B10, HSD17B11, HSD17B12, HSD17B4, HSP90AA1, HSP90AB1, HSP90B1, HSPA1A, HSPA4, HSPA5, HSPA8, HSPA9, HSPB1, HSPD1, HSPE1, HSPG2, HTRA1, HUWE1, HYOU1, IARS1, ICAM2, IDH1, IDH2, IFITM3, IGFALS, IGFBP2, IGFBPL1, IGLL5, IL36G, ILF2, ILF3, ILK, IMMT, INF2, IPO5, IQGAP1, IQGAP2, IRAG1, ITGA2, ITGA2B, ITGA6, ITGAM, ITGB1, ITGB3, ITGB5, ITIH1, ITIH2, ITIH3, ITIH4, ITM2B, ITPR1, JAK2, JCHAIN, JUP, KALRN, KCNAB2, KHDRBS1, KIF2A, KIF5B, KLKB1, KNG1, KPLCE, KPNA4, KPNB1, KRT1, KRT10, KRT14, KRT16, KRT17, KRT2, KRT23, KRT27, KRT3, KRT4, KRT5, KRT6A, KRT6B, KRT6C, KRT71, KRT72, KRT73, KRT77, KRT78, KRT80, KRT82, KRT9, KRTDAP, LAMP1, LAMP2, LAMTOR1, LAMTOR5, LASP1, LBP, LCN2, LCP1, LDHA, LDHB, LETM1, LGALS1, LGALS3, LGALS3BP, LGALS7, LGALSL, LIMA1, LIMS1, LIPC, LMAN1, LMAN2, LMNA, LNPK, LOC102723407, LOC102724023, LOC102724594, LOC102724971, LORICRIN, LPA, LRBA, LRCH1, LRCOL1, LRG1, LRP1B, LRRC40, LRRC59, LRRFIP2, LTBP1, LTF, LY6G6F, LYN, LYZ, M6PR, MACF1, MAN2A2, MAOB, MAP4K4, MAPK1, MAPK14, MAPRE2, MASP1, MASP2, MAVS, MDH1, MDH2, ME1, ME2, MFSD1, MGAT2, MGLL, MGP, MGST2, MIF, MINDY1, MLEC, MMP2, MMRN1, MNDA, MOB4, MPDU1, MPIG6B, MPO, MPP1, MSN, MT-CO2, MTCH2, MTDH, MTHFD1, MTPN, MYADM, MYCBP, MYCT1, MYH10, MYH14, MYH9, MYL12A, MYL6, MYL9, MYLK, MYO18A, MYO1F, MYO5A, MYO9B, NAMPT, NAP1L1, NAPA, NAPRT, NBEAL2, NBL1, NCCRP1, NCKAP1L, NCKIPSD, NDUFA12, NDUFA13, NDUFA8, NDUFAF6, NDUFB10, NDUFS1, NDUFS4, NDUFV2, NEK9, NEXN, NFATC1, NHERF1, NID1, NIPA1, NIPSNAP3A, NME2, NNT, NPM1, NSF, NUCB1, NUCB2, NUCLEOLIN, NUDC, OAS3, OAT, OGDH, OIT3, OLFML2A, ORM1, ORM2, OTOF, OTUB1, P4HB, PA2G4, PABPC1, PAFAH1B2, PAFAH1B3, PAICS, PAM, PAPLN, PARVB, PCBD1, PCBP1, PCBP2, PCK2, PCMT1, PCNA, PCYOX1L, PDCD10, PDCD6IP, PDE3A, PDE5A, PDHA1, PDIA3, PDIA4, PDIA5, PDIA6, PDLIM1, PDLIM5, PDLIM7, PECAM1, PERP, PF4, PFKL, PFKP, PFN1, PGAM1, PGD, PGK1, PGLYRP1, PGLYRP2, PGRMC1, PGRMC2, PHB1, PHB2, PHGDH, PIGR, PIP, PIP4K2A, PIP4P2, PITHD1, PITRM1, PKM, PKN1, PKP1, PLBD1, PLEK, PLEKHO2, PLG, PLGRKT, PNP, POF1B, PON1, POTEJ, PPA1, PPA2, PPBP, PPIA, PPIB, PPIF, PPP1CA, PPP1R9B, PPP2CB, PPP2R1A, PPT1, PRDX1, PRDX2, PRDX3, PRDX4, PRDX5, PRDX6, PREB, PRG4, PRKACB, PRKAR1B, PRKCB, PRKCSH, PRKG1, PRMT5, PROS1, PRPS2, PRSS1, PRSS3, PRTN3, PRUNE1, PSAP, PSMA6, PSMA7, PSMB6, PSMC1, PSMC5, PSMD5, PSMD7, PSMD9, PSME1, PSME2, PSTPIP2, PTBP1, PTGES3, PTGS1, PTK2, PTMA, PTPN1, PTPN12, PTPN18, PTPN6, PTPRJ, PXDN, PYGB, QPCT, QSOX1, RAB10, RAB11B, RAB14, RAB1B, RAB21, RAB27B, RAB32, RAB37, RAB5A, RAB6A, RAB6B, RAB7A, RAB8A, RAB8B, RABGAP1, RAC1, RAC2, RACK1, RAN, RANBP1, RAP1A, RAP1B, RAP1GAP2, RARS1, RASA3, RASGRP2, RBBP4, RBM3, RBM8A, RBP4, RCC2, RDH11, REEP5, RER1, RHOA, RIN3, RNASE3, RNASE4, RNH1, ROCK1, ROCK2, RP2, RPL10, RPL11, RPL12, RPL13, RPL15, RPL17, RPL18A, RPL19, RPL23, RPL23A, RPL24, RPL27, RPL27A, RPL3, RPL31, RPL32, RPL35, RPL38, RPL39, RPL4, RPL5, RPL6, RPL7, RPL7A, RPL9, RPLP1, RPLP2, RPN1, RPN2, RPS10, RPS11, RPS12, RPS13, RPS15, RPS15A, RPS16, RPS18, RPS19, RPS2, RPS20, RPS23, RPS24, RPS25, RPS29, RPS3, RPS3A, RPS4X, RPS5, RPS6, RPS7, RPS8, RPSA, RRAS, RRBP1, RSU1, RTCB, RTN1, RTN2, RTN3, RTN4, S100A11, S100A14, S100A16, S100A4, S100A7, S100A8, S100A9, SAA1, SAA2, SAA4, SACM1L, SAMM50, SAR1A, SBSN, SCCPDH, SCFD1, SCYL1, SCYL2, SEC22B, SEC23A, SEC61A1, SELENOP, SELP, SEPTIN11, SEPTIN2, SEPTIN7, SERBP1, SERPINA1, SERPINA10, SERPINA12, SERPINA3, SERPINA6, SERPINA7, SERPINB1, SERPINB12, SERPINB2, SERPINB3, SERPINB6, SERPINB7, SERPINC1, SERPIND1, SERPINF1, SERPINF2, SERPING1, SETSIP, SF1, SF3A1, SF3A3, SF3B1, SF3B4, SFPQ, SFRP1, SFXN3, SH3BGRL3, SH3GL1, SHBG, SKAP2, SKP1, SLC1A5, SLC25A1, SLC25A11, SLC25A3, SLC25A4, SLC25A5, SLC27A4, SLC2A3, SLC4A1, SLC9A1, SLC9A9, SMOC1, SMTN, SNAP23, SNAP29, SNCA, SND1, SNRPB, SNRPC, SNRPD3, SNX9, SOD1, SOD2, SPARC, SPCS1, SPCS3, SPP2, SPTB, SRC, SRGN, SRPRB, SRRM2, SRSF3, SRSF7, SSB, SSBP1, SSR4, ST13, STAT5B, STC2, STIM1, STIP1, STK39, STOM, STT3B, STUB1, STX11, STX7, STXBP2, STXBP3, SURF4, SVEP1, SYNCRIP, SYPL1, SYTL4, TADA2B, TAF15, TAGLN2, TAOK1, TAOK3, TAP2, TARDBP, TBXAS1, TCN2, TCP1, TESC, TF, TFRC, TGFB1, TGFB1I1, TGFBI, TGM1, TGM3, TGOLN2, THBS1, TIAL1, TIPE2, TIPRL, TKT, TLN1, TLN2, TM9SF2, TM9SF3, TMED10, TMED2, TMED4, TMED5, TMED7, TMED9, TMEM40, TMEM43, TMEM50A, TMEM63A, TMOD3, TMSB4X, TMX1, TNC, TNPO1, TOLLIP, TOM1L2, TOP1, TOR4A, TPI1, TPM1, TPM2, TPM3, TPM4, TPP2, TREML1, TRIM23, TRIM58, TSPO, TSR3, TST, TTR, TUBA1A, TUBA1B, TUBA1C, TUBA4A, TUBA8, TUBB, TUBB1, TUBB4B, TUBB6, TUFM, TXN, TXNDC5, TXNL1, UBASH3B, UBB, UBE2J1, UBE2L3, UBXN1, UCHL1, UNC13D, UNC45A, UPF1, UQCRB, UQCRC1, UQCRC2, UQCRFS1, UQCRHL, USP14, USP5, USP7, UTRN, VAMP2, VAMP7, VAMP8, VAPA, VAPB, VARS1, VASP, VAV1, VCL, VCP, VDAC1, VDAC2, VDAC3, VIM, VNN2, VPS35, VSIR, VTN, VWF, WBP2, WDFY1, WDR1, WDR44, WNK1, XPO1, YBX1, YWHAB, YWHAE, YWHAG, YWHAH, YWHAQ, YWHAZ, ZG16B, ZYX
